Gene lists read by software from the paper's tables and supplementary files (Rummagene). Names were converted to human gene symbols, whatever the organism studied; row order is not kept.

Genes (6): PTPN22, ZNF365, NOD2, MST1, JAK2, TNFSF15
Column: JCMM-22-2368-s004.doc-2-Gene; JCMM-22-2368-s004.doc-4-Gene
Caption: case and control groups, respectively. About half of the subjects were female (45.9%). Table **S1**  Click here for additional data file

Genes (9): NOD2, PTGER4, VDR, MUC19, STAT3, PTPN22, MST1, JAK2, ATG16L1
Column: JCMM-22-2368-s004.doc-3-Gene2
Caption: case and control groups, respectively. About half of the subjects were female (45.9%). Table **S1**  Click here for additional data file

Paper: PMC5867068
